Source: Rummagene, which extracts columns of genes from supplementary tables. Genes are given as human symbols even where the study used another organism, and not in the table's order.

Genes (17): ALKBH5, ATG7, ELMO1, HMGB1, IGF2BP3, IL6, METTL14, NFASC, RIGI, STAT2, TIMP2, TSC1, WTAP, XPO1, YAP1, YTHDF1, YTHDF2
Column: OMCL2022-9744771.nxml--m
Caption: regulating inflammatory diseases. Recent studies have shown that m6A is closely linked with inflammation (**Table 1**)  The role of m6A in inflammatory diseasesWriterRIG-IPGC-1αSTAT1hsa_circ_0029589ATG7MyD88miR-21-5pTIMP2p65, p-ERK, MMP-1, MMP-3STAT2NF-κBMETTL14ELMO1α-klotho, Sirt1NFASCWTAPEraserYAP1ALKBH5IL-6HMGB1ReaderTSC1IGF2BP3YTHDF1XPO1YTHDF2IFN, TLR4, STAT1, IRF7, TNF

Paper: PMC9792239
